Paper: PMC8977981
Source: Rummagene, which extracts columns of genes from supplementary tables. Genes are given as human symbols even where the study used another organism, and not in the table's order.

Column: JCSM-13-1302-s004.docx-0-Gene
Caption: Specific primer pairs for each gene were ordered from Sigma as listed in Table **S1**  Table S1. qPCR mouse primer sequences  Click here for additional data file
Genes (19): ATP2A2 B2M CACNB1 CCND1 MYF5 MYH1 MYH2 MYH4 MYH7 MYMK MYOD1 MYOG PAX7 PCNA PPIA QDPR RPLP0 RYR1 TRIM54
